Paper: PMC10038325
Source: Rummagene, which extracts columns of genes from supplementary tables. Genes are given as human symbols even where the study used another organism, and not in the table's order.

Column: uxad004.nxml--Target_gene
Caption: were calculated using the 2−ΔΔCt algorithm. Specific primers used for detection are shown in **Table 1**  List of primer sequencesβ-actinTNF-αIL-6IL-17AIL-17EIL-17FIL-22IL-23-P19CD206TLR4DC-SIGNTLR2Dectin-2Mincle
Genes (8): IL17F, TLR2, CD209, IL17A, TLR4, MRC1, IL6, IL22
